Paper: PMC6942211
Gene lists read by software from the paper's tables and supplementary files (Rummagene). Names were converted to human gene symbols, whatever the organism studied; row order is not kept.

Column: nihms-1544558.nxml--Defective_Gene
Caption: pathological, diagnostic imaging, and biochemical abnormalities that are observed in human patients (Fig. 4; **Table 1**)  Companion Animal Models of Lysosomal Storage DiseasesMAN2B1FUCA1IDUASGSHNAGLUARSBGUSBGAACLN5GALCGLB1HEXANPC1
Genes (13): SGSH FUCA1 NPC1 ARSB GUSB IDUA MAN2B1 GALC NAGLU GLB1 HEXA GAA CLN5
